Source: Rummagene, which extracts columns of genes from supplementary tables. Genes are given as human symbols even where the study used another organism, and not in the table's order.

Genes (8): BRIP1, CTNNB1, DICER1, DLC1, GTF3C1, MXRA5, SMC5, USP24
Column: NIHMS1983828-supplement-1.docx-0-Mutated_Genes

Genes (6): BRIP1, CTNNB1, DLC1, MTOR, NAV3, PTEN
Column: NIHMS1983828-supplement-1.docx-1-Mutated_Genes

Paper: PMC11100409
